Paper: PMC8044791
Source: Rummagene, which extracts columns of genes from supplementary tables. Genes are given as human symbols even where the study used another organism, and not in the table's order.

Column: Table_6.xls-Figure_4B_net-Unnamed_1; Table_6.xls-Figure_4B_Node-7_up-regulated_miRNAs_and_355_down-regulated_mRNA_node
Caption: network associated with the development of acute KD was constructed (Figures 4B, 5B and **Supplementary Table 6**)  Some project files to construct the miRNA–mRNA regulatory network  Click here for additional data file
Genes (352): FER ARHGEF3 CD3G DET1 CCDC25 ZNF229 MBNL1 SLC4A7 DIPK1A PMS1 TAF5 CCDC88C ZNF124 KLF12 PARP11 ARPP21 MAGI3 GTF2H3 CCDC171 APBB2 ZNF614 TTC39C NUFIP1 FASTKD2 UGT8 RAD54B PYHIN1 USP44 TMEM182 GNPTAB PTPN4 RAPH1 LARP4 PFKFB1 MAP9 BCKDHB SETMAR VTA1 MMACHC PPM1A ST13 ETS1 MTR BCL11B POU4F1 EFHC1 BDH2 BACH2 CAPN14 RASGRF2 CDC7 WRN PARM1 ST8SIA1 SRP72 ANKRD26 TMEM41A CHD9 MPPED2 CCDC191 JAKMIP2 RBM25 RBMS3 CHORDC1 CNOT6L TRMT10B PID1 KCNH8 ZNF831 CCDC186 ZNF287 ZBTB6 TTC9 LANCL1 XKRX RFXAP NFATC2 TMTC3 EIF1AX SUN1 PRKDC SAXO6 TCEANC TMEM243 TUBGCP4 TP63 HDHD2 TRIM59 TMEM237 LMO7 PLS3 CD96 KIF16B EIF2S1 DDHD1 MBNL2 FOXO1 BCLAF1 REST WEE1 DENND5B IFT70A NHLRC2 IRF4 DENND11 PHLPP2 CTSV CABYR MUC15 ACKR3 ERAP2 CROT DYRK2 PTCH1 DLAT ZNF107 NAA15 FYN RBM15B CBLL1 PSIP1 MON2 SFMBT2 SLC5A3 HNRNPA3 ADAM28 SMKR1 ZNF727 DNAJC16 TRPM7 COBLL1 XIAP HLTF SCAMP1 COL19A1 PTPRM SIKE1 GFPT2 ARID5B LPIN1 NKTR SON BICD1 USP14 MACROD2 CCDC43 ARHGAP35 MAP7 CFL2 MALT1 HSF2 BMS1 SLC4A3 PDE7B MMS22L GPAM NPAT PHF14 CEP290 OTUD3 CHD6 ST3GAL5 SCAI DZIP3 ZNF736 ITK BLOC1S5 ZSCAN31 ERCC6L2 DCUN1D4 BCL11A MOCS2 SYNCRIP ZNF226 U2SURP ZNF84 PPARA MDC1 CD200R1 HEY2 MACC1 MNAT1 ERBB4 AAK1 KLF8 LSM11 PPFIBP1 KLHL32 CCDC81 ARMC1 ZNF451 ZBTB10 MAGT1 MRTFB RPL27A CAMSAP1 KLF9 MLLT11 RBMXL1 AGAP1 ZNF420 APLF DNAL1 PLEKHA5 C11orf65 BAALC ANKRD36B CAMK2D MLLT10 SLC38A1 VPS50 EPB41L5 RFK FBXO21 PARP15 AHI1 USP37 FGD6 ZNF501 HOXB3 CASD1 LZTFL1 RWDD2A DNAJC27 KAT6B BMI1 DDX31 CCL28 ATM BOD1 DCLRE1C MROH8 DACT1 RABEP1 ATAD2 SEC63 GPRASP1 SPTSSB P3H2 SPRY1 TACC1 LRP6 PITPNC1 GEN1 SMC2 SRSF1 RIC3 RIC8B SLC10A7 SLC9A6 PRR14L SHMT1 RASGRP3 CEP78 ANKRD36 SLC10A4 ANKH RUFY3 EEA1 CYP2C8 BDP1 DNAJC21 CUX2 MYO6 MTERF4 IKZF2 TCF4 NR1D2 PATJ XYLT1 ZNF714 MTF2 CLEC2D EXTL2 RNASEH1 MGA DCAF13 TGFBR3 RASGRP1 ORC5 PHTF2 ZNF572 ZNF22 SMAD5 FBXO8 EBF1 CFAP44 CCNG1 CYP4V2 LIMD1 LRRC58 ERC1 LEF1 ZNF680 RORA AFAP1L1 PCSK5 SLC9B2 PPP1R16B PPP2R5C HOPX SATB1 MEF2C CARF MAP4K3 GSTCD ZNF225 KRIT1 MTRF1 CAAP1 RPA1 CYP2U1 SLC9B1 EPHA4 ZBED2 ZNF136 TMPRSS15 EXOC5 UBA6 AKAP9 SYNJ2 NUCKS1 GTF2I RPS6KA5 FAM81A ADNP HNRNPDL PPM1K MASTL NIPA1 PM20D2 FIGNL1 PROCR ZNF518B UFL1 TRAM1 SS18L1 PNPLA4 TSC1 ZNF507 AASS AK9 KLHL20 SETBP1 SGK2 TSGA10 KLHDC1 SPOP SYNE2 SLC4A4 LRRN3 SKAP1

Column: Table_6.xls-Figure_5B_Net-Unnamed_1; Table_6.xls-Figure_5B_node-3_down-regulated_miRNA_and_130_up-regulated_mRNA_node; Table_5.xlsx-130_target_genes_and_DE-miRNAs-mRNA
Genes (129): ARPC4 TRIOBP KLF6 TRAFD1 NFAM1 CREB5 ARAF PNPLA2 SSH3 HSDL2 ALPL TMT1B OSCAR RAB31 ECE1 PAQR4 NDEL1 AP5B1 SDR9C7 TRIM7 STAT3 LIN7A TRPM2 EIF4E3 KIF13B GAS2L3 SLC35H1 CAMTA2 KIRREL2 CAPN1 H2AC19 CD82 HRK BEST3 COL9A1 EXOC3L4 TRPM3 SLIT3 SNX20 KIAA0930 MYD88 ACOT7 PLIN5 FSTL3 SLC8A3 CDC42EP3 CD59 SNX15 NAA60 PXN CACNG2 GAS7 FLOT1 EHD1 FAM20A FOSL1 LILRA5 HOXC13 GABRB3 RAB7A NCF4 ADORA2A TP53I11 RNF24 IER3 SOHLH1 DOK1 SIRPA RFNG GALNT14 MSRB3 CAPN13 MGST1 N4BP1 ATP2A3 KREMEN1 H2BC21 CSF1 TSPAN14 COL26A1 POR ORAI2 C7 LILRB2 LRP10 GALNS ARHGDIA ENTPD6 TP53I3 RXRA BCKDK MICB RAB27A SIGLEC10 FCAR ANPEP ZMIZ1 CD177 LRATD1 IP6K3 FGF12 GLTP GPR17 IMPDH1 PPP1R11 ADGRG3 GRB10 LILRB3 POU2F1 OGFOD2 COPS7A CD274 TPD52L2 KCNC1 RAP1GAP FBXO6 CORO1B NKIRAS2 FOSL2 RNF166 LRPAP1 S100A11 CCND3 NADK SEMA3B PLIN3 TMEM38A PADI2 RAB1B

Column: Table_6.xls-Figure_6A-node1
Genes (183): SKAP1 SLC10A7 GEN1 SATB1 APLF NAA15 GTF2H3 SS18L1 ETS1 CYP2C8 WRN BMS1 PARM1 MDC1 ST8SIA1 PNPLA4 ITK RBM25 RPL27A CD3G LMO7 RAD54B U2SURP XKRX BLOC1S5 RIC8B BOD1 PMS1 SEC63 MON2 RBMXL1 MUC15 USP14 RNASEH1 PPARA RWDD2A PHTF2 GSTCD JAKMIP2 ZNF22 NUFIP1 DET1 ANKRD26 MRTFB LEF1 DDX31 SETMAR RFK SPRY1 MOCS2 BCL11A BMI1 SCAI CAMK2D EBF1 SGK2 NUCKS1 RASGRP3 PRKDC AAK1 DYRK2 FYN PHF14 DNAJC21 LSM11 CHD9 ARHGAP35 AHI1 CCDC186 BCLAF1 CFL2 COL19A1 UBA6 SLC4A4 IRF4 CEP78 TCF4 MEF2C MNAT1 CROT DZIP3 UFL1 HNRNPDL SHMT1 ATAD2 NIPA1 AASS SYNCRIP BDP1 TAF5 PRR14L HNRNPA3 SLC4A7 LRRN3 C11orf65 NFATC2 PHLPP2 MBNL1 SLC9A6 ARPP21 MASTL MBNL2 DCLRE1C DCUN1D4 OTUD3 EXOC5 TMEM237 SRP72 PLS3 ZNF124 SUN1 ZBED2 MAGT1 PPP2R5C CEP290 HSF2 MAP7 NHLRC2 BCL11B AKAP9 ATM PPM1K SFMBT2 KRIT1 RABEP1 CABYR SPOP ORC5 ERC1 ZNF501 ZNF518B RAPH1 ZNF714 PCSK5 PID1 DACT1 HLTF FOXO1 CCDC81 AK9 CYP2U1 BCKDHB CDC7 TMPRSS15 EXTL2 PTCH1 CTSV IFT70A CCL28 DENND5B PSIP1 LARP4 DCAF13 ARMC1 MLLT11 WEE1 MYO6 KIF16B DIPK1A SMKR1 BDH2 PARP15 TMEM41A XIAP CAMSAP1 ZBTB10 MTRF1 SMC2 FBXO21 PATJ RBM15B TTC39C LPIN1 MTR MMACHC EIF1AX GTF2I ZNF420 HOPX SCAMP1 SLC9B2 SMAD5 ERBB4

Column: Table_6.xls-Figure_6A-node2
Genes (184): ARID5B SLC9B1 ZNF225 ARHGAP35 TMEM243 MAP9 UFL1 CCDC186 MAGT1 DLAT PID1 RFXAP BDP1 LMO7 FYN ZNF451 FBXO21 SON GPAM SPOP MNAT1 LZTFL1 TUBGCP4 RPA1 PTCH1 USP14 GFPT2 ACKR3 CYP2U1 REST SUN1 AFAP1L1 BCL11B CCNG1 MACROD2 ERBB4 ADAM28 BMS1 EIF2S1 PRKDC MEF2C PPFIBP1 SHMT1 SYNCRIP MTRF1 VPS50 MTR PSIP1 TSC1 ATAD2 DNAJC27 RORA RASGRF2 NR1D2 MON2 ARMC1 SEC63 MLLT10 ATM SLC4A7 TMPRSS15 APLF SRSF1 MBNL2 SETBP1 XKRX PYHIN1 RBM25 DYRK2 TSGA10 DCAF13 ST8SIA1 CBLL1 ARHGEF3 KLF12 AHI1 ST3GAL5 CFAP44 CFL2 PARP11 U2SURP NKTR PPP1R16B ITK HLTF FAM81A RWDD2A WRN TGFBR3 SMC2 CUX2 DDX31 LRP6 GEN1 BMI1 BCKDHB KLHL20 MGA EIF1AX TAF5 SS18L1 CHD6 PLEKHA5 CDC7 BCL11A NPAT ZNF518B DDHD1 AKAP9 XIAP DCUN1D4 SYNE2 DZIP3 IRF4 OTUD3 SPTSSB ORC5 CASD1 SLC4A3 TTC9 ST13 TRPM7 TMEM237 MRTFB ERCC6L2 AAK1 MASTL CYP2C8 MAGI3 USP37 TP63 RPS6KA5 TMTC3 ZSCAN31 ETS1 ZNF614 BACH2 RABEP1 SAXO6 XYLT1 DACT1 RAD54B NAA15 EPHA4 KCNH8 CEP78 EBF1 SGK2 SLC9A6 LSM11 BOD1 BAALC SCAI USP44 SKAP1 EEA1 UBA6 FBXO8 PDE7B PPARA SLC10A4 HNRNPA3 ANKH CAMK2D RASGRP1 CD96 DCLRE1C MMS22L FOXO1 RNASEH1 TMEM182 TRAM1 SRP72 P3H2 TRIM59 MBNL1 MTF2 RPL27A EPB41L5 SIKE1 PPM1A SYNJ2 MDC1 LEF1

Column: Table_6.xls-Figure_7A-node1
Genes (50): COPS7A TRIOBP LRPAP1 ALPL RNF24 RAB27A RAB1B PNPLA2 FCAR PADI2 ARHGDIA FOSL1 NCF4 SEMA3B FLOT1 RAP1GAP CD274 POU2F1 SIRPA FGF12 SLC8A3 TSPAN14 CD59 RAB7A KIF13B ENTPD6 CREB5 LILRB2 PXN CAPN1 H2AC18 EHD1 H2BC21 OSCAR IMPDH1 FAM20A CSF1 CCND3 CD177 PLIN5 COL9A1 MGST1 MYD88 GRB10 ATP2A3 BEST3 RXRA RAB31 NDEL1 TRPM2

Column: Table_6.xls-Figure_7A-node2
Genes (41): POU2F1 ALPL PXN ACOT7 SIRPA STAT3 SLC8A3 IMPDH1 TRIM7 RAB7A FSTL3 FBXO6 FOSL1 CD59 COL26A1 CD274 RAB1B FCAR RAB27A TRPM2 CSF1 ARHGDIA LILRB2 NDEL1 GABRB3 ATP2A3 SLIT3 LRPAP1 ANPEP C7 NFAM1 PLIN3 H2BC21 FOSL2 ORAI2 TSPAN14 ADGRG3 DOK1 GALNS PNPLA2 FLOT1

Column: Table_6.xls-Figure_8A_1-Unnamed_1; Table_6.xls-Figure_8A_2-3_down-regulated_miRNAs-9_hub_genes_node
Genes (9): LILRB2 STAT3 CD177 FCAR SIRPA TRPM2 TSPAN14 CSF1 CD59

Column: Table_6.xls-Figure_8A_3-Unnamed_1; Table_6.xls-Figure_8A_4-4_upregulated_miRNAs-6_hub_genes_node
Genes (6): RAD54B WRN ATM RPA1 MDC1 PRKDC

Column: Table_6.xls-Supplementary_Figure_1-node1
Genes (711): PHTF2 RPL10 TCEA1 APLF AGTRAP TXN ALPL ATP8B2 CAND1 RSPH9 SIGLEC5 PNPLA2 GRP DNAH8 SLC8A3 EIF3A SLC10A7 PMS1 GPATCH11 DET1 KIF16B UBA6 REST NEK1 MINDY1 RALY DHFR2 LRPAP1 CHD9 TLR9 NTNG2 GSTCD MCM9 SCAI CD3G TTI1 ARPP21 ADNP MOSPD3 ETS1 SLC9B2 SERPINI2 EHD1 DCLRE1C MAGT1 AFAP1L1 CCL28 RASGRP4 RAD54B RTN2 CD82 ADM AK9 TSPAN14 MACC1 CDK5RAP2 SH2B2 RETN ZNF711 PPP2R3B CBS GYG1 EFHC1 ZNF596 ZFTRAF1 POLR2J3 NUDT10 RASGRP3 RPL27A SATB1 SEMA3B ECE1 SIRPA FYN S100A9 RGS14 H2AC7 TTC39C ACADSB APC2 MYCBP2 FUT2 LILRB2 THAP9 PRKCH PTPRM SMYD3 ITK CROT LRRC17 CEACAM3 HSPA1A LSM11 KRIT1 SRSF1 TRPM3 NKIRAS2 SLC2A5 BEST3 ZNF507 ZNF354B KAT6B PRR14L CHRM2 PARG ZNF22 CCDC88A ZNF800 TUBGCP4 RBM20 SRF SOCS3 GGTLC2 S100A8 TMEM41A PADI2 E2F4 SEMA6B USP21 LAX1 PIP5K1C DCAF13 AASS ATAD2 PFKFB1 ZNF501 GPAM CD96 ASTL H3C7 EPHA10 CEP89 ZNF518B MBNL2 ERAP2 PXN OPLAH SETMAR RPA1 CD2 POR CASP5 GEN1 RP9 POU4F1 ST14 FGR NFATC2 GPR17 NLRC5 SLC9B1 DDHD1 MED12 SSH3 XKRX SLPI SPON1 ADGRA3 PRKDC CD274 KLRG1 C11orf65 ATM ENTPD6 OSBPL10 PLEKHA5 H2AC25 RWDD2A FOSL2 DLAT GADD45G PPP1R11 GAS6 GPR183 NET1 CAMK2D IMPDH1 ARHGAP35 BMS1 ARID1A DNAH11 UPB1 SLIT3 DNASE1L3 KIAA0586 MSRB1 TREML1 KIFC1 BMI1 TSPO HSF2 CR2 KLHL32 SPRY1 MZT1 TSC1 CCND3 H3C8 SMAD5 CEP78 SMC2 MBNL1 GJB7 TARS3 NALF1 DBNL ERBB4 S100A12 KLF8 NHLRC2 EIF2S1 PNPLA6 GRM2 HK3 ARMC1 MDC1 TMEM237 G6PD RAB11B LIN7A ZNF419 PPARA PTPDC1 RASGRF2 HUWE1 CD200R1 CYP1A2 LMO7 MEF2C LRRC1 IRF4 DDX31 COL9A1 KIF13B SLC9A8 ZNF714 MYO6 MTR MOCS2 ORC5 ANXA3 EXOC5 KHDRBS2 AKAP9 CEP290 NOL11 SGK2 TAF1D MLLT11 LRG1 PFKFB3 PHF14 TREML2 TTC27 PEX5L GRB10 LPAR2 ERC1 TNFRSF1B SLC60A1 SYNJ2 BPI PRRC2A LPIN1 H2AC20 SPTSSB GPR84 SPOP NECTIN2 NAA15 OTUD6B STOM H4C3 ITPR1 HPN TSGA10 HNRNPR BTAF1 U2AF1 FIGNL1 SNX20 PCSK5 SIGLEC9 LRRC49 LRRN3 MPPED2 CHRD MTERF4 ZNF146 ARR3 MMP14 MGST1 GPRASP1 GAS2L3 COPS7A BCKDHB KLF9 TMEM120A GIPR BLNK NUP160 SEC63 RAB27A DZIP3 FLOT1 GALNS ZFX SORT1 NDEL1 SLC35H1 SON AHI1 CIITA AAK1 H3C4 THSD7A LIMD1 FER TBC1D9 TMEM132D ST3GAL5 ABCB4 PIK3C2A MCEMP1 ADORA2A ADAP1 CABYR BDP1 RAC2 PID1 ZNF727 PJVK H2AC17 RIC8B CAPN1 SERINC2 AGPAT2 SETBP1 OTUD3 SLC4A4 MMP9 RBBP8 XYLT1 CEBPB RBM15B LOXL1 PLIN5 ARRDC1 APOBR VTA1 SHPRH CCDC186 CAMSAP1 ST8SIA1 FBXO8 TCF4 ARPC4 SPI1 RPS6KA5 UPP1 MFSD6 SETD2 KLF6 TOM1 ZC3H3 ROPN1L RNF166 PITPNC1 FUT7 POU2F1 CLU RAPH1 DMXL1 LMX1B SS18L1 DOP1B ZFP14 GATA6 ALB CSF3R SLC26A8 PARM1 TET1 MMACHC ANKRD13D S1PR1 PHLPP2 MON2 CBLL1 CYSTM1 EPS8 LEF1 RAB39B EEA1 NAIP TMEM243 LARP4 DENND11 CDA TTC21B HSDL2 PPM1K CTSV WDR75 BCKDK NPHS1 ABRAXAS1 CFAP44 SPEG ZNF420 TTN SDR42E1 HLX GLTP GNA15 CD177 LIMK2 ACAA1 ADAMTS8 CAPN13 GAS7 SEC24B HEY2 SYNE2 HPR ARHGEF3 GTF2I CDC7 ADGRG3 RAB31 AP1B1 TNFAIP6 TMTC4 LIPT1 MTRF1 HNRNPUL1 TAT FCAR BCLAF1 COL19A1 TRIM7 CA4 CACNG2 TMPRSS15 OGFOD2 GTF2H3 WEE1 CCDC91 RNF24 H2AC21 SPAG8 WRN U2SURP TAF3 MYD88 SHMT1 HNRNPDL MTF2 MSRB3 BRD3 DNAH17 EBF1 DNAJC21 S100A11 TRIM59 HNRNPA3 PATJ DLG1 RFK CHD6 SORCS3 PHC2 CCNG1 SNX15 ZNF572 KREMEN1 DLL1 DACT1 ZBTB10 FBXO21 MAP7 SIRPD LILRA2 SCAMP1 FGF12 PLS3 COL23A1 COQ8B ARHGDIA NBEA BAALC TRIOBP TMTC3 RUFY3 GNPTAB FAM20A ATP2A3 DGAT2 VWA8 ZNF124 SYNCRIP TAF5 OSCAR ICE2 APOBEC3C IFT70A GRINA NIPBL CYP2C8 DAZL NUCKS1 NIPA1 FAM90A1 ADAMTS7 XIAP NFAM1 LANCL1 LTB4R CCDC43 CEACAM4 GNPDA2 FOSL1 COL13A1 MASTL PEX3 DYRK2 DYSF HOPX AP5B1 H2BC21 MNAT1 TOR4A ANKRD36B EIF3F NFKBIZ MMS22L SPSB3 FGFRL1 CD59 LZTFL1 IP6K3 BCL2A1 RECK TOX FLOT2 EPB41L5 IRF2 DNAL1 ARHGAP27 RABEP1 NCF4 SBNO2 LILRB3 BCL11B SLC4A7 ANKRD36 STXBP2 ZNF569 UPF3B FAM135A FES HOXB3 H2AC18 FERMT3 GRAMD1A CHORDC1 CNTRL ORAI2 ZNF165 RBMXL1 SRP72 PRP4K ANKRD26 ARL11 TECPR2 FBXO6 COL11A2 DIS3L2 PTCH1 NUFIP1 PLP2 SKAP1 JAKMIP2 SLC38A1 BCL11A MGARP C7 DIPK1A STAT3 FKBP9 PHF10 GALNT2 SFMBT2 MALT1 CYP2U1 RAB1B CAPN14 ANPEP MUC15 ARL8A SLC25A13 MED25 CREB5 CFL2 USP27X ZBED2 DRC11 GPR176 UFL1 SPAG16 NPIPB5 CCN2 CNOT6L PPP2R5C PSIP1 IL27 NAA60 RAB40C GSDMD CCNB3 SOHLH1 FAM117B SPRY2 PARP15 IKZF2 TRPM2 TYW3 TRMT11 UTP14A NADK RBBP7 SLC11A1 CORO1B MUSTN1 ERO1A MAPDA ITGB2 MIS18BP1 MEX3C SACS STAT4 SLC9A6 DENND5B E2F1 PSMD4 BDH2 PNPLA4 BOD1 EIF1AX DCUN1D4 RASGRP1 RAB7A CCDC81 GJB1 KLHL5 RXRA STRC EXTL2 H2BC5 HP APOBEC3B ITGAX DRC2 SMKR1 RAP1GAP NUCB1 ZNF610 FOLR3 FOXO1 SLC4A3 BBS2 RBM25 TESK1 EDEM2 MICAL1 TRPM7 BLOC1S5 GTPBP2 ITGA7 CTSD LIMK1 SUN1 ZNF223 COL26A1 RGS3 PABPC1L2B HLTF ARAF PM20D2 EWSR1 CARF ARID5B RNASEH1 CCDC71L TP63 RPL7A MRTFB USP14 SLC4A2 PPP1R21 HOOK1 MCHR2 CSF1 LMNB1 HMGN5 RRP12 RAB20 LRSAM1 CCKBR TP53I11 H2BC15

Column: Table_6.xls-Supplementary_Figure_1-node2
Genes (699): WDR75 PRRC2A RIN3 HPN ADM ARID1A CTSD GEN1 POU4F1 KIF16B CYP1A2 OSCAR CNTRL PID1 SLC26A8 CCNB3 ROGDI NET1 SYNJ2 PARG TMPRSS15 MAGI3 WRN PSMD4 DOK1 PPFIBP1 PJVK PYHIN1 CD22 N4BP1 THSD7A FAM3C CEACAM3 IRF4 TNNI2 DYRK2 KLHL5 SAXO6 BMS1 KRIT1 ZC3H3 RAB20 RAPH1 NUP160 RMDN2 BCL2A1 RASGRF2 LSM11 H2AC17 MMS22L XKRX MED25 KIRREL2 KIAA0930 RIC8B DNAH17 PXN SLC8A3 ERCC6L2 H4C3 TBC1D9 COL23A1 DNAL1 NADK BCL11B MYO6 STXBP2 MDC1 ZNF22 EIF3F UFL1 FBXO21 TREML1 RECK POU2F1 ADAM28 USP44 LRRC58 NOL11 DMXL1 SIGLEC9 DYSF ADGRA3 HRK PATJ MINDY1 SPTSSB CFL2 BDH2 TRPM2 ADAMTS2 UBA6 DHRS7C PGLYRP1 CUX2 COL9A1 ADGRG3 TLR9 S1PR1 CCDC186 H2AC7 ARPC4 ZCCHC7 ITPR1 ZNF711 TRMT11 GAS7 RORA MON2 ORAI2 DUS4L TRPM7 ATAD2 ITK LILRB3 CEACAM4 TMTC3 FLCN ALB XYLT1 EIF3E ARHGAP35 RAB27A KLRG1 ZDHHC12 KCNC1 SBDS ARL8A TOX RAD54B GPR84 MAP9 HLTF FCAR EPS8 CEP89 H2AC25 TUBGCP4 CD96 PLBD1 TRIM59 TARS3 THAP9 NAA15 STIMATE LRP6 GNA15 TTC21B ALPL MICB PHC2 H1-3 U2SURP BRD3 VPS50 DLAT SRSF1 ABCB4 HAUS3 FAM135A E2F1 CAPN1 ITGA7 ACADSB RGS14 CATSPERB CAMK2D H2BC21 RAB28 PARP11 MBNL1 ANXA3 GFPT2 AP1B1 LRRC17 ARR3 GLTP ZFX ITGAX IER3 RFNG CDC7 SRF EBF1 NDEL1 LMO7 ALPK3 CDC42EP3 GADD45G ANKRD36 SIRPA MED12 TTC39C S100A11 FES KHDRBS2 SLC2A5 CCN2 TAF5 CYP2U1 SDR42E1 DAZL SHKBP1 RGS3 SHPRH ANKRD35 ATM PPP1R16B MAPDA COL26A1 FOXO1 HSF2 ST13 FGFRL1 RBM25 APOBEC3C NOL4 CD177 EXOC3L4 RFK CAND1 ZSWIM2 ACOT7 SNX20 RP9 HUWE1 MTERF1 PLIN5 HEATR3 RWDD2A HNRNPR CREB5 RBBP7 CDK5RAP2 CYSTM1 TNIP1 PLS3 BTAF1 ZNF236 ERBB4 CLEC2D KIFC1 EIF2S1 GGTLC2 STAT3 DHFR2 STAT4 MSRB3 TP53I3 FERMT3 GALNT14 MGA ARRDC1 INSL3 FYN KLHL20 EWSR1 SPAG16 PKD2 PADI2 MMP14 SKAP1 ZNF530 ADORA2A MBNL2 VTA1 MACROD2 SYNCRIP PTPRM RPL27A HK3 SLC9A1 USP21 MTRF1 TNFRSF1B DZIP3 MZT1 MAGT1 AGPAT2 DNAJC27 BMI1 NIPA1 TGFBR3 GRM2 TYW3 ARL11 TAT APOL2 UGT8 MACC1 CSRNP1 ST3GAL5 TRPM3 RAB11B MSRB1 GPR17 LEF1 CD82 RABEP1 MAP4K3 PDE7B ST8SIA1 LRPAP1 PPP1R11 SGK2 FOSL2 CASP5 ZNF225 AFAP1L1 FSTL3 TRAM1 MEX3C TAF3 H3C4 NUCB1 FRAT1 DBNL MEX3B CCDC88C TMT1B GALNT2 MGST1 CA4 MCM9 CSF1 PLIN3 PROCR SIKE1 TAF1D S100A8 NKTR PGD NPAT SLC9B2 ADNP CAPN13 OTUD3 CCDC88A CFAP36 CEP290 CCND3 OSM SFMBT2 CCL28 U2AF1 DACT1 TTC27 EPHA4 TSPAN14 DNAH8 ANPEP FAM117B APLF NECTIN2 ARID5B CHORDC1 CAPN14 SLC11A1 KLHDC1 GALNS KIF13B S100A12 CASD1 SETBP1 CLPTM1 SETMAR SHMT1 DDX31 TRAFD1 CRISPLD2 STK36 NAIP CHPF HSPA1A RAB40AL TRIM7 PNPLA4 EIF3A ECPAS CHD6 GRP LMX1B SEC63 RAC2 COL13A1 GSDMD FMO4 CEBPB PRP4K CLU OTUD6B BCKDK ATP2A3 RALY CD59 BICD1 MOCS2 PLB1 FGD6 RSPH9 PPARA PTPN4 PHF10 MCHR2 DHRS13 RBM20 APMAP SS18L1 RPL7A TSC1 ROPN1L TXK EPHA10 RTN2 DCLRE1C NFAM1 ZNF518B SMC2 MEF2C MALT1 HOXC13 FLOT1 ACAA1 ANKH HP ST14 CHRM2 GATA6 MRTFB RAB1B LIMK2 BDP1 AGTRAP TRIOBP HLX OXCT1 ASTL SLIT3 MTF2 PABPC1L2B EEA1 TOM1 E2F4 SYTL2 TSGA10 BRMS1L TMEM182 ZMIZ1 NFKBIZ HSDL2 NR1D2 RPS6KA5 NEK1 SPRY2 LZTFL1 AAK1 RAB40C NIPBL DENND5B ETS1 ZDBF2 PM20D2 RIF1 ACKR3 ARMC1 NBEA SLC10A4 DCUN1D4 DLL1 SPI1 SLC12A9 G6PD PPP2R3B STK38 GPAM C7 MMP9 LRG1 DRC2 LRSAM1 AK9 ICE2 SIGLEC10 MTR DIS3L2 PSIP1 UTP14A NCF4 BOD1 SLC60A1 LANCL1 LTB4R SLC9A6 GAS6 RHPN1 RBBP8 PNPLA2 GADD45B LMNB1 KAT6B HPR RFXAP ITGB2 ARHGAP27 CLEC4E ZNF165 BCL11A CD200R1 TNFAIP6 SLC4A4 ADAMTS8 SOCS3 COQ8B SSH3 ARHGDIA RAB39B UPP1 IL27 AHI1 RIPK3 S100A9 SMARCD3 SLPI RASGRP1 AKAP9 DOP1B DNAJC21 PLEKHA5 PILRA SUN1 BOD1L1 NACC2 MCEMP1 RPA1 TESK1 GPR183 H2AC18 FAM81A H2AC21 FUT7 FBXO6 PRKCH GABRB3 KIF18A CR2 STOM SUPT16H RNASEH1 CEP78 ZNF614 PFKFB1 KCNH8 BCKDHB UPB1 DGAT2 ARAF BLNK TP63 LIPT1 SORCS3 TTC9 KIAA0586 SYNE2 SPOP MIS18BP1 NFATC2 RAB7A H2AC20 FBXO8 PEX3 MNAT1 HNRNPUL1 IRF2 HDHD2 MASTL FASTKD2 RALGAPA1 PRKDC COPS7A KCNG4 FUT2 HOOK1 SON TCEA1 H3C7 NKIRAS2 TECPR2 MLLT10 MYD88 LIMK1 GNPDA2 NUCKS1 RETN APOBEC3B CBS LILRB2 H2BC15 EPB41L5 SPEG FGF12 ANKRD26 CYP2C8 REST RXRA SLC4A7 GPR176 PTCH1 C19orf18 SRP72 TMEM38A ZSCAN31 WEE1 ARHGEF3 CHRD CACNG2 SECTM1 GTPBP2 COBLL1 IFT70A IER5 CFAP44 KLF9 CEACAM1 ABCD2 HOXB3 TMTC4 CYP4V2 CCKBR EIF1AX HMGN5 BPI SACS MICAL1 NHLRC2 ZNF174 BBS2 LRRC1 CSF3R XIAP DCAF13 ENTPD6 IMPDH1 TMEM243 COTL1 ARID3A KLF12 COL11A2 H2BC5 TRMT10B PNMA8A NLRP6 CETP ZNF451 P3H2 BACH2 UPF3B DDHD1 TOR4A SORT1 CBLL1 FGR CILP CD2 TTI1 FOSL1 NLRC5 HNRNPA3 CDA GTF3C3 VWA8 CD274 LIMD1 TMEM237 ADAMTS7 GRINA TCEANC RPL10 NPHS1 DENND11 SCAI USP14 ORC5 BAALC CCNG1 PRSS22 MOSPD3 SLC9B1 SLC4A3 ABRAXAS1 PIK3C2A USP37 SETD2 ZFP14 DLG1 TXN MFSD6 PPM1A USF2 LTBR

Column: Table_2.xlsx-differentially_expressed_mRNA-Gene_symbol
Caption: and 591 up- and down-regulated genes, respectively, which was visualized in Figure 1B and **Supplementary Table 2**  Significantly differentially expressed mRNA in GSE18606  Click here for additional data file
Genes (973): SPRY2 ARL11 RPS6KA5 RIN3 RFNG LRSAM1 PHF10 CBS CCDC88C CHPF EIF3F MUSTN1 TMTC3 TAF5 FER KLF9 PARP15 FOLR3 SLC2A10 CAMSAP1 CSF3R SLC60A1 ZNF174 CYP2C8 STK38 CEP89 MEX3C CFAP36 EIF4E3 CCND3 PROCR TMEM237 KCNH8 TTN KRIT1 TSPO BCL11A SEMA6B ZNF124 BTAF1 APLF KLF8 RBBP8 COPS7A FYN MMS22L SPRY1 PLIN3 NUFIP1 TLR9 SPI1 LZTFL1 FAM117B GPRASP1 RALGAPA1 ASTL PPP1R11 RRP12 SNX20 PXN EPS8 CLEC2D NDEL1 FAM20A CD200R1 ZNF224 C2orf72 TNIP1 ADAMTS8 SETMAR MALT1 COL11A2 GJB1 PTPN4 BRD3 TSPAN14 MED12 BDP1 CHD9 OTUD6B CIITA RBM15B SPTSSB JHY ERO1A IL27 CASD1 DIPK1A ADAMTS2 MYD88 ZSWIM2 CD274 GEN1 ZNF501 CCNG1 BBS2 LTBR LRPAP1 SDR9C7 RHPN1 RAB40AL WDR75 RPL10 GARNL3 LILRA5 GALNT2 H2BC15 ZNF175 DNAH11 SPAG16 SEPTIN7 CLDN9 KPNA5 ZNF596 RIPK3 CEACAM1 DCLRE1C PLB1 KAT6B COBLL1 DHRS7C LAX1 KIAA0930 SMKR1 TRPM7 U2SURP SPSB3 SLC38A1 BLOC1S5 TRMT11 TARS3 TRMT10B BDH2 BAALC PPM1A TCEA1 SERINC2 H3C8 MSRB3 SGK2 COL26A1 CYP4V2 G6PD FES PYHIN1 ARHGAP27 SEC63 HEATR3 MRGPRX3 APOBR CNTRL FSTL3 IMPDH1 SLC5A3 TMTC4 EIF2S1 NUP160 LIMK1 HNRNPA3 EXOC3L4 CBLL1 NBEA GLTP CLEC4E PEX5L SCAI LRG1 DIS3L2 ZNF236 SMYD3 MANSC1 ZFX RSPH9 RIC8B STAT3 PDE7B APOL2 CD163L1 MICB USP14 CEP78 ZCCHC7 MTERF1 SLIT3 MCM9 SHMT1 HOXB3 STAT4 RNF24 USP44 ARPC4 PJVK ZNF438 ZNF146 ATAD2 POLR2J3 ETS1 KLRG1 COL23A1 TNFRSF1B CHORDC1 HP ADNP NOL11 APOBEC3B ROPN1L TRIM7 INSL3 ARID1A SORT1 DNAH8 MDC1 RPL7A MCHR2 GPR183 COL13A1 FUT2 TCEANC PILRA SEMA3B ZNF493 CILP TRPM2 CCDC81 MYO6 ECPAS TET1 SLC4A4 TMEM243 SHPRH OXCT1 MOSPD3 AAK1 DZIP3 NIPA1 TAF3 CORO1B DGAT2 DOK1 OSM ANKRD26 PPARA RAB28 ACP7 NALF1 ST13 SS18L1 ARHGAP35 MAPDA NEK11 CYSTM1 GAS6 TNNI2 SMAD5 CA4 ORAI2 TTC39C PEX3 ACKR3 RIF1 CDA GAS2L3 ENTPD6 EPB41L5 COTL1 FBXO21 MROH8 GRM2 DBNL NPAT MMP9 PABPC1L2B STRC CDC7 NLRP6 FGD6 RPL27A LMX1B CD2 FUT7 CR2 TOM1 DAZL ZFP14 STIMATE NACC2 CUX2 ZMIZ1 ZNF711 RBM25 ADGRA3 KLF6 MUC15 ITGB2 PATJ ZDHHC12 PLP2 BCL2A1 GTF3C3 RALY CEBPB EXOC5 USP27X KIAA0586 MSRB1 H2AC20 ST3GAL5 N4BP1 SHKBP1 CEACAM3 RPA1 MINDY1 CHRD KIF13B CD22 PTPRM ZNF736 SLC2A5 NR1D2 SETBP1 SON TMEM120A GNPDA2 SPON1 PM20D2 HDHD2 ST14 SYNJ2 RAC2 RFK NPHS1 ARID3A ANKH NECTIN2 RASGRP3 NTNG2 SYNCRIP NFATC2 CAPN1 PIP5K1C ZNF354B SLC10A4 GADD45G MTR CD59 SLC9B2 RBM20 CCDC71L SLPI SIGLEC9 ZNF132 JAKMIP2 TMC4 MFSD6 COL19A1 SLC35H1 TMPRSS15 RAD54B RAB40C KLHL20 LIN7A VWA8 GPATCH11 ZBTB38 NEK1 H2BC21 RNASEH1 E2F1 UPB1 HLX SLC10A7 ZNF800 FOSL2 LPIN1 S100A11 SPEG AK9 HOPX SLC25A13 CSF1 MASTL SERPINI2 EIF3A PSMD4 SPOP CLPTM1 PHF14 TRAFD1 ACOT7 STK36 TTI1 ZNF287 ZSCAN31 WRN SRSF1 IKZF2 CNOT6L ZNF84 AGTRAP SLC26A8 AFAP1L1 CAMK2D OTUD3 TAT ST8SIA1 TRIOBP SATB1 ZNF165 CCDC88A UTP14A ANKRD36 TREML2 ZNF75A FASTKD2 PKD2 NUCB1 ICE2 ITGAX GIPR NAA60 CCNB3 ERCC6L2 PRR14L DENND11 FIGNL1 ADORA2A SLC9A1 FRAT1 H2AC7 ABCB4 MYCBP2 CCDC191 PARP11 KIF18A FLOT2 P3H2 KATNIP MMP14 GRB10 HPN GOLGA6L9 SYTL2 ZNF451 SEC24B DHRS13 DENND5B LARP4 ZBED2 EXTL2 GALNS E2F4 POR ATM SNX15 NPIPB5 TPD52L2 USP37 CCN2 ZNF680 ERAP2 AHI1 KIF16B COL9A1 SLC4A7 BMI1 SAMD3 CETP THSD7A AP1B1 CAAP1 SIGLEC5 FBXO6 ZNF226 FKBP9 PNPLA6 DCAF13 HOXC13 SORCS3 HLTF PHC2 C19orf18 RAB7A CSRNP1 GRINA ZNF22 FAM81A ARHGDIA PADI2 PCSK5 S100A8 SRP72 MBNL1 SH2B2 GPAM UFL1 TXK CD3G BRMS1L POU2F1 H2AC25 GRP PPP2R3B ADAP1 APC2 TMEM139 ZNF225 SETD2 AGAP1 TECPR2 BMS1 APBB2 ZNF682 ZNF572 DUS4L TMEM182 CABYR HSF2 LRRC49 COQ8B FGR FMO4 C11orf65 PFKFB3 ZNF507 LIMD1 LEF1 RGS14 ZNF30 SOHLH1 STOM HK3 ITK MAP4K3 MRTFB DNASE1L3 DEFA5 ITGA7 ZNF107 OSBPL10 ORC5 NAIP GPR17 SLC8A3 GRAMD1A SECTM1 TNFAIP6 EFL1 TMEM38A KLHDC1 MIS18BP1 IRF2 MTERF4 IFT70A CCDC171 MACROD2 RAPH1 MAP9 GAS7 SDR42E1 HNRNPR MTF2 PLIN5 LRRC17 PNPLA4 IRF4 TMEM92 LRRC58 TBC1D9 GADD45B ARID5B SBNO2 TREML1 GTF2I TARP SUPT16H CRISPLD2 SUN1 SBDS ARPP21 EHD1 CATSPERB VPS50 PNMA8A NOL4 H2BC5 SLC66A2 MBNL2 DNAL1 GTF2H3 RAB1B MACC1 LOXL1 EDEM2 SSH3 LMO7 ARAF KIFC1 TBC1D3F H1-3 OGFOD2 S100A12 CYP1A2 H3C4 HOOK1 HNRNPUL1 CARF HNRNPDL HSPA1A KHDRBS2 LMNB1 AGPAT2 ROGDI UBA6 TTC21B PRKCH CCDC159 EEA1 BCL11B TP63 ZFP2 CHRM2 NKTR CD96 ARR3 PHTF2 ABCD2 CAPN14 LTB4R SIKE1 CROT CEP290 KLHL32 MZT1 HPR MPPED2 MTX1 NUDT10 ATP2A3 H2AC21 DYSF GFPT2 SMARCD3 ZNF485 LRATD1 FGFRL1 KREMEN1 FBXO8 TMT1B ADGRG3 TRAM1 CD82 BLNK FAM90A1 LRCH3 GGTLC2 MLLT10 LRP10 ZNF229 TP53I3 PRP4K RAB20 ANKRD36B OSCAR TSGA10 CACNG2 RNF166 H2AC19 ABRAXAS1 MAGI3 MEX3B ZFP82 SIRPD TTC27 ADM TOR4A MGARP ERBB4 ATP8B2 PTCH1 VPS13A UGT8 CD177 BEST3 PPFIBP1 PRRC2A AKAP9 PGLYRP1 GNA15 MMACHC CCDC91 SRF POU4F1 IP6K3 C7 DLL1 BICD1 NSG2 SACS DRC11 HRK KCNG4 ZBTB10 DRC2 KCNC1 ZNF136 EIF3E EBF1 ACAA1 TUBGCP4 APMAP DLG1 SFMBT2 RXRA NHLRC2 TESK1 R3HDM1 FOXO1 ZNF112 WNK4 ECE1 ZNF727 MTRF1 TCF4 RASGRP1 KRT28 PNPLA2 ZNF419 IER3 DHFR2 ALB CREB5 PLEKHA5 SKAP1 NFKBIZ ARL8A RASGRP4 LILRB3 TMEM41A LPAR2 DMXL1 RWDD2A RIC3 RBBP7 MISP3 CYP2U1 PPM1K AASS RASGRF2 PFKFB1 RORA MGA GJB7 TYW3 DNAJC16 DDHD1 LILRB2 ANXA3 ZNF432 PLS3 U2AF1 KIRREL2 SCN3A SAXO6 CAPN13 CTSV REST LYG2 VTA1 CAMTA2 TTC9 ZFTRAF1 CHD6 GNPTAB MON2 XKRX ZNF420 H2AC17 CCDC43 NFAM1 EIF1AX ALPL DCUN1D4 NAA15 TSC1 MAP7 ZBTB6 NET1 LIPT1 SLC9A6 FCAR RAB27A BOD1L1 TRIM59 HSDL2 PPP1R21 HMGN5 CDC42EP3 RP9 GARIN3 CCDC186 ERICH5 KLF12 TRPM3 ZDBF2 CDK5RAP2 ERC1 SCAMP1 FOSL1 BCLAF1 PGD PITPNC1 XYLT1 RBMS3 UBTD1 BOD1 NUCKS1 MCEMP1 FLOT1 GPR176 AP5B1 NCF4 PSIP1 GABRB3 HEY2 NADK ZNF823 DET1 BCKDHB LRRC1 GSDMD LILRA2 OPLAH BCKDK EPHA4 ZNF223 DNAJC27 PARM1 MAGT1 MLLT11 TXN S1PR1 ZNF714 PTPDC1 NKIRAS2 H4C3 GSTCD ACADSB CLU DNAJC21 RAB31 SLC12A9 SYNE2 LRRN3 RETN SMC2 TGFBR3 ITPR1 WEE1 S100A9 PID1 SLC4A3 FGF12 DLAT ANKRD13D UPF3B SPAG8 TMEM132D DOP1B RTN2 EWSR1 CEACAM4 SLC9B1 PLBD1 IER5 RGS3 EPHA10 LSM11 ARRDC1 EFHC1 ZNF831 TP53I11 FAM3C MEF2C GYG1 RAP1GAP SLC11A1 CFAP44 NQO2 RFXAP CFL2 RUFY3 ALPK3 ZNF235 CCL28 PRKRA LIMK2 RAB11B RNF167 CASP5 DACT1 MED25 KLHL5 MOCS2 BACH2 USP21 LRP6 TAF1D FERMT3 LANCL1 H3C7 ANKRD35 ZC3H3 ZNF569 HUWE1 PHLPP2 ADAM28 TACC1 ADAMTS7 RAB39B USF2 PRSS22 ZNF600 FAM135A RBMXL1 STXBP2 ARHGEF3 NIPBL GPR84 SIRPA ANPEP RABEP1 PRKDC HAUS3 GATA6 RMDN2 ZNF10 CCDC25 ZNF530 TOX CTSD SOCS3 GALNT14 GTPBP2 ARMC1 ZNF614 NLRC5 ARHGAP42 ZNF518B RECK MICAL1 CAND1 MNAT1 FLCN PPP2R5C MGST1 UPP1 THAP9 PIK3C2A CCKBR SLC4A2 TMEM61 APOBEC3C SIGLEC10 DNAH17 PPP1R16B ZNF610 BPI SLC9A8 DYRK2 DDX31 XIAP PAQR4 PMS1

Column: Table_5.xlsx-355_target_genes_and_DE-miRNAs-mRNA
Caption: After combining the analysis of DE-mRNAs and target genes of DE-miRNAs (**Supplementary Table 5**)  355 and 130 overlapping target DE-mRNAs  Click here for additional data file
Genes (353): CD3G ARMC1 AK9 CD200R1 TTC39C ST8SIA1 ZNF714 CCDC25 LANCL1 SPOP BAALC PPM1A NIPA1 CCDC88C AKAP9 MAGI3 TRMT10B IKZF2 EEA1 ANKH RIC3 DNAJC27 SFMBT2 ANKRD26 MYO6 RWDD2A CCDC43 ERBB4 TTC9 HNRNPA3 MLLT11 MAP4K3 PHF14 CCL28 NFATC2 PPP2R5C SPRY1 BCL11B PPFIBP1 LEF1 RNASEH1 DLAT FAM81A NKTR PRR14L USP14 UGT8 TSC1 CCDC186 SMAD5 PITPNC1 EFHC1 MMS22L NHLRC2 RORA PTPN4 PID1 ST13 MGA BCLAF1 BMS1 RAD54B ZNF124 ATAD2 ARHGEF3 PATJ SCAI HOXB3 XIAP SLC5A3 KRIT1 TACC1 DNAL1 OTUD3 GNPTAB USP44 BICD1 ERC1 PHLPP2 LPIN1 LRRN3 SLC4A3 DCUN1D4 DDHD1 AGAP1 GFPT2 RFXAP ACKR3 ZNF229 CHD6 DENND5B ZBTB6 MUC15 RFK P3H2 FOXO1 GEN1 ADNP ZNF614 ZNF22 PTCH1 KLHL20 ZNF736 GTF2H3 PFKFB1 FASTKD2 ST3GAL5 ZNF507 CAMK2D DENND11 EIF1AX RBM15B CEP290 DYRK2 FGD6 APBB2 EBF1 MRTFB CEP78 ORC5 MACC1 SUN1 TRIM59 ARPP21 RAPH1 ZNF680 UFL1 RPS6KA5 PDE7B TRAM1 TAF5 MDC1 JAKMIP2 USP37 TMEM41A MAP9 HNRNPDL TUBGCP4 DIPK1A ZNF420 DNAJC16 RIC8B CCDC81 CCDC191 ARID5B SLC4A7 CAMSAP1 CHORDC1 MAP7 CDC7 ZNF831 SLC10A4 MMACHC NPAT SCAMP1 RABEP1 EXTL2 FYN MAGT1 PARP15 CARF MALT1 SMC2 NUCKS1 REST PSIP1 CBLL1 PTPRM PRKDC VTA1 WEE1 KIF16B DDX31 MTRF1 LARP4 ZNF84 TSGA10 MACROD2 TCF4 BACH2 C11orf65 AAK1 SRP72 ZNF107 SLC9A6 TGFBR3 HEY2 TMPRSS15 DACT1 CYP2U1 MLLT10 PPM1K POU4F1 VPS50 SHMT1 MBNL1 MTF2 MTR RBMS3 TMEM243 SETMAR PPARA EXOC5 LZTFL1 KLF8 CAAP1 RASGRF2 IFT70A ADAM28 COBLL1 LIMD1 IRF4 GPAM PROCR CASD1 CUX2 GTF2I AHI1 LRRC58 RASGRP1 EIF2S1 ANKRD36B AASS PNPLA4 SRSF1 SLC9B2 RPL27A AFAP1L1 RBMXL1 ZBED2 ERAP2 SMKR1 ZNF225 COL19A1 BLOC1S5 SON KLF9 SLC10A7 CHD9 SPTSSB LRP6 NUFIP1 RASGRP3 XKRX DCLRE1C BDH2 CABYR HOPX TMEM182 PLS3 CCNG1 HLTF PLEKHA5 ZNF572 RPA1 TMEM237 SETBP1 KLHL32 LMO7 DZIP3 ZNF518B KLF12 FIGNL1 ARHGAP35 CYP2C8 BOD1 CNOT6L ZSCAN31 FBXO21 SLC38A1 CCDC171 SEPTIN7 GSTCD TMTC3 ITK ZNF727 UBA6 GPRASP1 PARM1 MBNL2 BCL11A BDP1 EPHA4 PARP11 SATB1 DET1 SGK2 SLC4A4 ZNF287 FBXO8 BMI1 ZNF226 MNAT1 CTSV PMS1 SIKE1 TRPM7 CLEC2D RBM25 ZNF451 XYLT1 PYHIN1 ETS1 SYNE2 DNAJC21 MEF2C ZNF501 TP63 FER KCNH8 LSM11 PHTF2 WRN TCEANC SKAP1 KLHDC1 MROH8 BCKDHB MASTL ERCC6L2 APLF HSF2 CFL2 ATM SYNCRIP ZBTB10 ZNF136 DCAF13 CD96 MOCS2 CFAP44 CAPN14 SYNJ2 ANKRD36 KAT6B PM20D2 RUFY3 SS18L1 NAA15 NR1D2 CYP4V2 EPB41L5 PPP1R16B PCSK5 HDHD2 SAXO6 MTERF4 SEC63 U2SURP CROT MON2 MPPED2 SLC9B1
